Paper: PMC10565876 (part 6 of 21)
Gene lists read by software from the paper's tables and supplementary files (Rummagene). Names were converted to human gene symbols, whatever the organism studied; row order is not kept.

Column: mmc5.xlsx-DCAF17-PreyGene
Caption: Supplemental Table S5
Genes (320): A2M, ACACA, ACACB, ACTA1, ACTN1, ACTN4, AGTPBP1, AHNAK, AHNAK2, ALMS1, ALOX12B, ALYREF, ANXA1, ANXA2, ANXA7, APC, ARF5, ARG1, ARID1B, ARID3A, ATR, AZGP1, BBX, BCCIP, BIRC6, BLMH, C3, C4B, CACNA1D, CACYBP, CALM2, CALML3, CALML5, CAPZA1, CAPZB, CARMIL2, CASP14, CAT, CCDC15, CCT2, CCT3, CCT8, CD2AP, CDC37, CDSN, CENPF, CEP55, CFL1, CIP2A, CKAP5, CLINT1, CMTR1, COBLL1, COL12A1, COPS7A, CORO1B, CP, CPA4, CRK, CRKL, CROCC, CSDE1, CSE1L, CTSD, CTTN, CWF19L2, DCAF17, DCD, DDX47, DEK, DNAAF6, DSC1, DSC3, DSG1, DSG2, DSP, DVL2, DYRK2, ECM1, EEF1A1, EEF1D, EEF2, EFHD2, EFTUD2, EHD1, EIF4A1, EIF4B, EIF4H, EIF5, ENO1, EPC2, EPPK1, EVPL, EZR, FABP5, FASN, FAT1, FGA, FGB, FGG, FKBP4, FLNA, GAK, GAPDH, GDI2, GIGYF2, GLMN, H1-0, H1-4, H2AC11, H3-4, HAL, HARS2, HCFC1, HNRNPA1, HNRNPK, HNRNPM, HP, HPX, HSP90AA1, HSP90AB1, HSPA1A, HSPA4, HSPA5, HSPA8, HSPB1, HSPH1, IDE, IFIT5, IFT172, IGLL5, IP6K1, IPO7, IPO9, IST1, ITPKB, JPT1, JUP, KAT6A, KEAP1, KLK7, KPLCE, KPRP, KRI1, KRT18, L1TD1, LAMP1, LARP1, LASP1, LCT, LDHA, LEMD2, LGALS1, LGALS3, LGALS7, LMNA, LY6G6C, LYPLA2, MACF1, MADD, MAP3K2, MAP4, MCCC1, MDN1, MEX3C, MRE11, MRTFB, MUC16, MVB12A, MVP, MYH14, MYH9, NACA, NAP1L1, NAP1L4, NAPG, NASP, NES, NONO, NPM1, NSFL1C, NUDC, NUDCD3, OBSCN, OR4Q2, PAPSS1, PC, PCBP1, PCBP2, PCCA, PCNP, PDAP1, PDLIM4, PDZRN3, PFN2, PHGDH, PIH1D1, PIKFYVE, PKM, PKP1, PKP3, PLEC, PLG, PLIN3, PNP, POF1B, PPFIA4, PPIA, PPL, PPM1G, PRDX1, PRDX2, PRDX4, PRDX6, PREX1, PSMA6, PSMB1, PSMB5, PSMD4, PTPRM, RAB1A, RACK1, RAN, RANBP2, RANGAP1, RNH1, ROR1, RPAP3, RPL15, RPL24, RPL6, RPS11, RPS23, RTN4, S100A10, S100A11, S100A14, S100A16, SAFB, SAP30BP, SCYL2, SERPINA1, SERPINA12, SERPINB12, SERPINB2, SERPINB3, SERPINB5, SERPINB7, SLC25A5, SLMAP, SMC3, SNRPB, SON, SP140L, SPRR1A, SPRR1B, SPRR2E, SRFBP1, SRSF11, SSH2, SSH3, STAT1, STIP1, STK11, STMN1, STRN4, STT3B, SUGT1, TAGLN2, TANC2, TAOK3, TASOR2, TCP1, TDP2, TF, TGM1, TGM3, TGM5, TICRR, TIPRL, TKT, TMEM214, TMEM269, TOX4, TPI1, TPM3, TPR, TRIM29, TRRAP, TTC4, TUBA1C, TUBA4A, TUBB, TXNL1, TXNL4A, UBAP2L, UBC, UNC45A, UQCRC1, USP9X, UTRN, VASP, VCPIP1, VDAC2, VIM, VMA12, WARS1, WASL, WIPI2, YOD1, YTHDF1, YWHAB, YWHAZ, ZBTB21, ZBTB33, ZFYVE16, ZMYM4, ZNF114, ZNF185, ZNF549

Column: mmc5.xlsx-DDA1-Prey; mmc5.xlsx-DDA1-PreyGene
Caption: Supplemental Table S5
Genes (1716): AAK1, AARS1, AASDH, AASDHPPT, AATF, ABCA12, ABCA13, ABCD3, ABCF1, ABHD14B, ABI1, ABI2, ABLIM1, ACACA, ACACB, ACIN1, ACLY, ACO1, ACOT1, ACTN1, ADAR, ADAT1, ADNP, ADNP2, AFF4, AFG2A, AGFG1, AGGF1, AHCTF1, AHCYL1, AHDC1, AHNAK, AHNAK2, AHSA1, AKAP17A, AKAP8, AKAP8L, ALDH3A2, ALMS1, ALYREF, ANAPC1, ANAPC4, ANAPC5, ANK3, ANKRD11, ANKRD12, ANKRD17, ANKRD52, ANLN, ANP32A, ANP32B, ANP32E, ANXA1, ANXA2, ANXA5, AP3D1, APBB1, API5, AQR, ARB2A, ARCN1, ARF3, ARFGAP1, ARFGEF2, ARHGAP23, ARID1A, ARID1B, ARID2, ARID3B, ARID4A, ARID4B, ARID5B, ARL6IP4, ARNT, ARPIN, ASCC3, ASF1B, ASNS, ASPSCR1, ASXL2, ATAD2, ATAD2B, ATAD5, ATF3, ATF7IP, ATG2B, ATN1, ATP2A2, ATP2B1, ATP5F1A, ATP5F1B, ATP6V1A, ATP6V1H, ATR, ATRIP, ATXN1, ATXN1L, BACH1, BAG2, BAG3, BAP1, BAZ1A, BAZ1B, BAZ2A, BAZ2B, BBX, BCAR1, BCAS2, BCCIP, BCL11B, BCL2L2, BCL9, BCL9L, BCLAF1, BCOR, BCORL1, BEND3, BIRC6, BLM, BMS1, BOD1L1, BOLA2, BOP1, BPTF, BRAP, BRAT1, BRCA1, BRCA2, BRD4, BRD7, BRD8, BRD9, BRF1, BRIP1, BRIX1, BTAF1, BTBD3, BTF3, BUD13, BUD31, BYSL, C1orf35, CAAP1, CACNA1A, CACNA1D, CACTIN, CACUL1, CACYBP, CALB2, CALD1, CALM3, CAMK4, CAPZA1, CAPZA2, CAPZB, CASP4, CASP8AP2, CAST, CASZ1, CBLL1, CBX2, CBX3, CBX5, CBX8, CC2D2A, CCAR1, CCAR2, CCDC174, CCDC25, CCDC43, CCDC50, CCNK, CCNT1, CCNT2, CCT2, CCT5, CCT6A, CCT8, CCZ1, CD2AP, CD2BP2, CDC16, CDC23, CDC25B, CDC37, CDC40, CDC5L, CDC73, CDCA2, CDCA5, CDCA8, CDK11B, CDK12, CDK2, CDK7, CDKN2AIP, CDV3, CEBPB, CEBPZ, CECR2, CELF1, CENPC, CENPF, CENPT, CEP170, CEP170B, CFDP1, CFL1, CHAF1A, CHAF1B, CHAMP1, CHD1, CHD1L, CHD2, CHD3, CHD4, CHD6, CHD7, CHD8, CHD9, CHERP, CHMP4B, CHMP5, CHORDC1, CHRAC1, CHTF18, CIAO3, CIAPIN1, CIC, CIT, CIZ1, CKAP5, CLASP2, CLASRP, CLIC1, CLIC4, CLINT1, CLOCK, CLSPN, CLTC, CLUH, CMSS1, CMTR1, CNDP2, CNN2, CNN3, CNOT12, COIL, COL6A5, COMMD8, COPB1, COPB2, COPG2, COPRS, COPS5, COPS7A, COPS7B, COPZ1, COPZ2, CORO1B, CPNE3, CPSF1, CPSF2, CPSF3, CPSF6, CPSF7, CREBBP, CRK, CRKL, CRNKL1, CROCC, CRTC2, CRYBG3, CSDE1, CSE1L, CSNK1A1, CSNK1E, CSNK2B, CSRP1, CSTB, CSTF2, CSTF2T, CSTF3, CT45A1, CTCF, CTDP1, CTNNA1, CTNNBL1, CTNND1, CTR9, CTTN, CTTNBP2NL, CUEDC2, CUL4A, CUX1, CWC15, CWC22, CWC27, CWF19L1, CWF19L2, CYFIP1, DBF4, DCAF1, DCAF12, DCAF12L1, DCAF13, DCAF4, DCAF6, DCP1B, DCTN1, DDA1, DDB1, DDB2, DDHD1, DDX1, DDX10, DDX17, DDX18, DDX20, DDX21, DDX23, DDX24, DDX27, DDX39B, DDX3X, DDX41, DDX42, DDX49, DDX5, DDX50, DDX52, DDX55, DEAF1, DEK, DENND4C, DENND5A, DFFA, DGCR8, DHPS, DHRS2, DHX15, DHX16, DHX36, DHX37, DHX38, DHX40, DHX8, DHX9, DIAPH1, DIDO1, DIP2A, DIS3, DKC1, DLGAP5, DNAAF2, DNAH10, DNAH5, DNAJB1, DNAJC17, DNAJC7, DNAJC8, DNAJC9, DNM1L, DNMBP, DNMT1, DNMT3A, DNTTIP2, DOCK10, DOCK4, DOT1L, DPYSL2, DR1, DROSHA, DSG1, DSG2, DSN1, DSP, DST, DTL, DTX3L, DUS2, DUT, DVL2, DVL3, DYNC1H1, DYNC1LI2, E2F3, E2F6, EBNA1BP2, ECPAS, EDC4, EDF1, EEF1A1, EEF1A2, EEF1D, EEF1G, EEF2, EEF2K, EFHD2, EFTUD2, EHMT1, EIF2A, EIF2B2, EIF2S1, EIF3D, EIF3F, EIF3G, EIF3M, EIF4A1, EIF4B, EIF4G2, EIF4H, EIF5, EIF5A, ELAC2, ELAVL1, ELF1, ELF2, ELOA, ELOC, ELP4, EMD, EME1, EMG1, EML4, EMSY, ENO1, ENSA, EP300, EP400, EPB41, EPC1, EPC2, EPHA2, EPHA7, EPHB4, EPS15L1, EPS8L2, ERC1, ERCC1, ERCC4, ERCC5, ERCC6, ERH, ESF1, ESS2, ESYT1, ETS1, ETV3, ETV4, ETV6, EWSR1, EXOC3, EXOC5, EXOC8, EXOSC10, EXOSC9, EYA3, EZR, FAAP20, FAM107B, FAM169A, FAM184A, FAM32A, FAM50A, FAM91A1, FANCI, FASN, FAT2, FBL, FBRS, FBXL18, FBXO30, FCHO2, FEM1C, FEN1, FHL1, FHOD1, FIGNL1, FIP1L1, FKBP4, FLNA, FLNC, FLYWCH1, FLYWCH2, FNBP4, FOSL1, FOXK1, FOXK2, FOXM1, FRG1, FRY, FSCN1, FTO, FTSJ3, FUBP1, FUBP3, FUS, G3BP1, G6PD, GABPA, GAPDH, GART, GATAD2A, GATAD2B, GCFC2, GCN1, GCOM1, GEMIN4, GEMIN5, GIGYF1, GIGYF2, GLMN, GLOD4, GLYR1, GMEB1, GMEB2, GMPS, GNL2, GNL3, GOLGA6L2, GON4L, GPALPP1, GPATCH1, GPATCH11, GPATCH4, GPATCH8, GPKOW, GSDME, GSE1, GTF2A1, GTF2E1, GTF2E2, GTF2F1, GTF2F2, GTF2H1, GTF2I, GTF3C1, GTF3C2, GTF3C3, GTF3C4, GTF3C5, GYG1, H1-0, H1-1, H1-10, H2BC13, H2BC3, H3C1, H4C1, HAT1, HCFC1, HDAC1, HDAC2, HDAC5, HDAC7, HDAC9, HDGF, HDGFL2, HEATR1, HEXIM1, HINT1, HIVEP1, HIVEP2, HJURP, HLCS, HLTF, HMCES, HMG20A, HMGA1, HMGB1, HMGB3, HMGXB3, HMGXB4, HNRNPA0, HNRNPA1, HNRNPA2B1, HNRNPA3, HNRNPAB, HNRNPC, HNRNPD, HNRNPDL, HNRNPF, HNRNPH1, HNRNPH2, HNRNPH3, HNRNPK, HNRNPL, HNRNPM, HNRNPR, HNRNPU, HNRNPUL1, HNRNPUL2, HOMEZ, HOXB9, HOXC8, HP1BP3, HSF1, HSP90AA1, HSP90AB1, HSP90B1, HSPA1A, HSPA4, HSPA5, HSPA8, HSPB1, HSPH1, HTATSF1, HUWE1, ICE1, ICE2, IFI16, IFIT5, IFT122, IFT172, IFT74, IGBP1, IGF2BP2, IGSF21, IK, IL18, ILF3, ILKAP, IMP3, INCENP, INO80D, INPP5F, INPPL1, INTS1, INTS12, INTS13, INTS3, INTS4, INTS9, IP6K1, IPMK, IPO11, IPO7, IPO8, IPO9, IRF2BP1, IRF2BP2, IRF2BPL, ISG15, IST1, ISY1, ITGB1, ITPRIPL2, IWS1, JADE3, JMJD1C, JPT1, JUN, JUNB, JUND, JUP, KALRN, KANSL1, KANSL3, KAT6A, KAT8, KDM1A, KDM2A, KDM3A, KDM3B, KDM5A, KDM5C, KDM6B, KHDC4, KHDRBS1, KHSRP, KIAA1143, KIAA1217, KIF13A, KIF14, KIF18A, KIF18B, KIF20B, KIF22, KIF23, KIF2A, KIF2C, KIF4A, KIFC1, KIN, KLHL10, KMT2A, KMT2B, KMT2D, KNL1, KNOP1, KPNA1, KPNA3, KPNB1, KPRP, KRI1, KRT18, KTN1, L3MBTL3, LARP1, LARP7, LAS1L, LASP1, LBR, LDHA, LDHB, LEMD3, LENG8, LEO1, LEPR, LGALS1, LIG1, LIG3, LIMA1, LIN54, LIN9, LINGO4, LMNA, LMNB1, LMO7, LRWD1, LUC7L2, LUC7L3, LUZP1, LYPLA2, LZIC, MACF1, MACROH2A1, MAD1L1, MADD, MAGEA4, MAGEB2, MAGED2, MAGI1, MANBA, MAP1A, MAP3K20, MAP4, MAPRE1, MAPRE2, MAPT, MAST2, MASTL, MBD3, MBNL1, MCCC1, MCCC2, MCM3, MCM3AP, MCM4, MCM6, MCM7, MDC1, MDN1, MECP2, MED1, MED12, MED13, MED23, MED24, MED6, MEF2D, MEPCE, METTL14, METTL16, METTL3, MFAP1, MGA, MIA2, MICAL3, MICALL1, MIDEAS, MIF, MIS18A, MIS18BP1, MISP, MITF, MKI67, MLH1, MLLT1, MLLT6, MNAT1, MNT, MOB3A, MORC2, MORC3, MOV10L1, MPHOSPH10, MPHOSPH8, MRE11, MRTFB, MSANTD2, MSH2, MSH3, MSH6, MSL1, MSRB3, MSTO1, MTA1, MTA2, MTHFD1, MTM1, MTR, MTREX, MTUS1, MUC16, MYBBP1A, MYBL2, MYH14, MYH9, MYL12B, MYO1E, MYOF, MYSM1, N4BP1, N4BP2, NAA35, NAA50, NAB1, NAB2, NACA, NACC1, NAMPT, NANP, NANS, NAP1L1, NAP1L3, NAP1L4, NASP, NAT10, NBAS, NBN, NCAPD2, NCAPG, NCAPH, NCK1, NCKAP1L, NCOA1, NCOA2, NCOA3, NCOA5, NCOA6, NCOA7, NCOR1, NCOR2, NDRG1, NECAP1, NEDD4, NEDD8, NELFA, NELFB, NELFCD, NELFE, NES, NF1, NF2, NFAT5, NFATC2IP, NFATC4, NFIA, NFIC, NFIX, NFRKB, NGDN, NHERF1, NHLRC2, NIFK, NIPBL, NKAP, NKRF, NMNAT1, NMT1, NNMT, NOB1, NOC2L, NOC3L, NOL10, NOL11, NOL6, NOL8, NOL9, NOLC1, NONO, NOP14, NOP2, NOP53, NOP56, NOP58, NOSIP, NPAT, NPLOC4, NPM1, NR0B1, NR2C1, NR2C2, NR3C1, NRBF2, NSD1, NSD2, NSD3, NSF, NSFL1C, NSMCE2, NSRP1, NSUN2, NT5C2, NT5DC1, NUCKS1, NUCLEOLIN, NUDC, NUDCD1, NUDCD3, NUDT2, NUDT21, NUDT5, NUFIP2, NUMB, NUP107, NUP133, NUP153, NUP155, NUP160, NUP214, NUP37, NUP50, NUP62, NUP98, NXF1, OGA, OGFR, OGT, ORC2, ORC3, OTUB1, OTUD5, PABIR1, PABIR2, PABPC1, PABPN1, PACSIN2, PAF1, PAGE2, PAICS, PAK2, PAK4, PALM2AKAP2, PAPOLA, PAPOLG, PAPSS1, PARD3, PARG, PARN, PARP1, PARP10, PARP4, PAXBP1, PBK, PBRM1, PC, PCBP1, PCBP4, PCCA, PCCB, PCF11, PCIF1, PCLO, PCM1, PCMT1, PCNA, PCNP, PDAP1, PDCD11, PDCD4, PDCD5, PDIA6, PDLIM3, PDLIM4, PDLIM5, PDLIM7, PDS5A, PDS5B, PDXDC1, PEA15, PELP1, PES1, PFDN2, PFKFB2, PFKL, PFN2, PGAM1, PGRMC2, PHAX, PHC1, PHC3, PHF10, PHF12, PHF14, PHF2, PHF20L1, PHF21A, PHF3, PHF8, PHGDH, PHIP, PHRF1, PIAS1, PICALM, PIH1D1, PINX1, PIP4K2A, PIP4K2C, PKHD1L1, PKM, PLA2G4A, PLAA, PLEC, PLEKHA1, PLEKHA5, PLIN3, PLRG1, PML, PMS1, PMS2, PNISR, PNN, POGK, POGZ, POLA1, POLA2, POLD1, POLD3, POLDIP3, POLE, POLH, POLK, POLR2A, POLR3C, POM121, POM121C, POU2F1, PPIA, PPID, PPIE, PPIG, PPIL2, PPIL4, PPM1D, PPM1G, PPME1, PPP1CA, PPP1R10, PPP1R12A, PPP1R2, PPP1R8, PPP4R3A, PPP4R3B, PPP6R2, PPP6R3, PPWD1, PQBP1, PRCC, PRDM2, PRDX1, PRDX6, PRIM2, PRKAB1, PRKDC, PRMT7, PRMT9, PRP4K, PRPF18, PRPF3, PRPF31, PRPF4, PRPF40A, PRPF40B, PRPF6, PRPF8, PRR12, PRR14, PRR14L, PRRC1, PRRC2A, PRRC2B, PRRC2C, PSIP1, PSMC1, PSMC3, PSMD1, PSMD12, PSMD2, PSMD3, PSMD4, PSMD8, PSME2, PSME3, PSME3IP1, PSPC1, PTAR1, PTBP1, PTBP2, PTMS, PTPN11, PTPN12, PTPN2, PUS3, PUS7, PUS7L, QKI, QRICH1, QSER1, RABGAP1L, RACGAP1, RACK1, RAD18, RAD21, RAD50, RAD51, RAD52, RAD54L2, RALY, RAN, RANBP2, RANBP3, RANGAP1, RAPGEF2, RAPGEF6, RAPH1, RARS1, RASSF2, RAVER1, RAVER2, RB1, RBBP4, RBBP5, RBBP6, RBBP7, RBBP8, RBFOX2, RBL1, RBM10, RBM11, RBM12, RBM12B, RBM14, RBM15, RBM17, RBM19, RBM20, RBM22, RBM25, RBM27, RBM28, RBM33, RBM39, RBM4, RBM41, RBM5, RBM6, RBMX, RCC2, RECQL, RECQL4, RECQL5, RELL1, REXO4, RFC1, RFC4, RFX1, RFX5, RGPD8, RHEB, RIC8A, RIF1, RIMS1, RLF, RMI1, RNF113A, RNF169, RNF20, RNF213, RNF216, RNF40, RNGTT, RNMT, RNPS1, RP9, RPA1, RPAP3, RPL11, RPL13, RPL13A, RPL14, RPL15, RPL18, RPL18A, RPL23, RPL24, RPL26, RPL27, RPL27A, RPL3, RPL4, RPL5, RPL6, RPL7A, RPL8, RPL9, RPLP2, RPRD2, RPS11, RPS2, RPS23, RPS24, RPS3, RPS3A, RPS6, RPS6KA1, RPS6KA5, RPS7, RPS8, RPUSD2, RRAGB, RRBP1, RREB1, RRM2, RRM2B, RRP12, RRP15, RRP1B, RRP7A, RRS1, RSBN1, RSBN1L, RSF1, RSL1D1, RSRC2, RTCB, RTF1, RTF2, RTN4, RUVBL1, RUVBL2, S100A11, S100A9, S100PBP, SACK1G, SAFB, SAFB2, SAGE1, SAMHD1, SAP130, SAP30BP, SARNP, SART1, SART3, SBNO1, SCAF1, SCAF11, SCAF4, SCAF8, SCML2, SCRIB, SDAD1, SDCBP, SDE2, SEC16A, SENP1, SENP6, SERBP1, SET, SETD1A, SETD1B, SETD2, SETX, SF1, SF3A1, SF3A3, SF3B1, SF3B2, SF3B3, SFPQ, SFSWAP, SGO1, SGO2, SH3PXD2B, SHC1, SHCBP1, SIN3A, SIN3B, SIPA1L1, SIRT1, SIX4, SKA3, SLBP, SLC12A2, SLC12A7, SLC16A1, SLC1A5, SLC25A3, SLC25A5, SLC25A6, SLC3A2, SLC4A1AP, SLC6A8, SLC7A5, SLF2, SLK, SLTM, SLU7, SLX4IP, SLX9, SMARCA1, SMARCA2, SMARCA4, SMARCA5, SMARCAD1, SMARCAL1, SMARCC1, SMARCC2, SMARCD2, SMARCE1, SMCHD1, SMCR8, SMNDC1, SMTN, SNAP23, SNAP29, SNAPC4, SND1, SNRNP200, SNRNP40, SNRPA1, SNRPB, SNRPB2, SNRPC, SNRPD1, SNRPD2, SNRPD3, SNRPE, SNRPG, SNW1, SNX1, SNX10, SNX27, SNX4, SON, SOX9, SP100, SPAG1, SPAG5, SPAG7, SPART, SPDL1, SPEN, SPTAN1, SPTBN1, SPTBN4, SRBD1, SRCAP, SREK1, SRFBP1, SRGAP1, SRP68, SRPRA, SRRM1, SRRM2, SRRT, SRSF10, SRSF11, SRSF5, SRSF6, SRSF7, SSB, SSH2, SSH3, SSRP1, ST13, STAG1, STAG2, STAMBP, STARD9, STAT1, STAT2, STAT3, STAT6, STAU1, STIM1, STIP1, STK38, STMN1, STRAP, STRBP, STRIP1, STRN4, SUB1, SUGP1, SUGP2, SUGT1, SUPT16H, SUPT5H, SUPT6H, SURF4, SURF6, SUZ12, SVIL, SWAP70, SYMPK, SYNCRIP, SYNE1, SYNE2, SYNJ2, SYNPO, SZT2, TACC3, TADA3, TAF1, TAF15, TAF2, TAF3, TAF4, TAF6, TAF6L, TAF7, TAF9, TAF9B, TAGLN, TAGLN2, TALDO1, TANGO6, TAOK3, TARDBP, TASOR, TASOR2, TBC1D13, TBC1D8, TBCB, TBCE, TBCEL, TBL3, TCEA1, TCEAL4, TCERG1, TCF20, TCHP, TCOF1, TCP1, TDP2, TECPR2, TECTA, TENT4B, TEX10, TFAP4, TFCP2, TFDP1, TFE3, TFEB, TFIP11, THOC1, THOC2, THRAP3, THUMPD1, TIPRL, TJP1, TK1, TKT, TLK1, TLN1, TMEM201, TMEM63A, TMPO, TMSB4X, TONSL, TOP1, TOP2A, TOP2B, TOPBP1, TOR1AIP1, TOR1AIP2, TOX4, TP53BP1, TPD52, TPD52L2, TPR, TPX2, TRA2B, TRAPPC3, TRAPPC9, TRIM24, TRIM25, TRIM28, TRIM33, TRIM56, TRIML2, TRIO, TRIP12, TRMT1L, TRMT5, TRMT6, TRPS1, TSEN2, TSEN54, TSHZ3, TSPYL2, TSR1, TTC1, TTC14, TTC4, TTC9C, TTF1, TTF2, TTN, TUBA1B, TUBA1C, TUBA3E, TUBB, TUBB3, TUBB6, TUFM, TWF1, TWF2, TXN, TXNDC12, TXNDC9, TXNL1, U2AF2, U2SURP, UBA1, UBA2, UBA3, UBAP2, UBAP2L, UBC, UBE2M, UBE2O, UBFD1, UBN1, UBN2, UBP1, UBQLN4, UBR1, UBR2, UBR4, UBR5, UBR7, UBTF, UBXN7, UFD1, UGDH, UIMC1, UNC45A, URB1, URB2, USP10, USP14, USP15, USP24, USP28, USP32, USP34, USP36, USP42, USP47, USP48, USP5, USP7, USP8, USP9X, UTP14A, UTP20, UTP23, UTP25, UTP3, UTRN, UVSSA, VAT1, VCL, VCP, VCPIP1, VDAC1, VDAC2, VDAC3, VEZF1, VIM, VIRMA, VMA12, VPS13D, VPS25, VPS33A, VPS72, VRK2, WAC, WAPL, WARS1, WBP11, WBP4, WDHD1, WDR3, WDR33, WDR36, WDR43, WDR5, WDR55, WDR70, WDR87, WIPI1, WIPI2, WNK1, WRN, WRNIP1, WWOX, XAB2, XIAP, XPC, XPO1, XPO5, XRCC5, XRCC6, XRN1, XRN2, YAP1, YBX1, YEATS2, YJU2, YKT6, YLPM1, YTHDC1, YWHAB, YWHAE, YWHAQ, YWHAZ, YY1, ZBED2, ZBED6, ZBTB1, ZBTB10, ZBTB11, ZBTB20, ZBTB21, ZBTB33, ZBTB35, ZBTB4, ZBTB40, ZBTB7A, ZBTB9, ZC3H11A, ZC3H13, ZC3H14, ZC3H18, ZC3H4, ZCCHC7, ZCCHC8, ZDBF2, ZEB1, ZFC3H1, ZFHX2, ZFHX3, ZFP3, ZFP91, ZFR, ZFX, ZGRF1, ZHX1, ZHX2, ZHX3, ZKSCAN4, ZMYM1, ZMYM2, ZMYM3, ZMYM4, ZNF106, ZNF114, ZNF12, ZNF143, ZNF148, ZNF185, ZNF207, ZNF217, ZNF24, ZNF280C, ZNF280D, ZNF281, ZNF292, ZNF316, ZNF318, ZNF326, ZNF362, ZNF384, ZNF407, ZNF451, ZNF462, ZNF507, ZNF512, ZNF512B, ZNF516, ZNF518A, ZNF532, ZNF574, ZNF592, ZNF598, ZNF608, ZNF609, ZNF626, ZNF638, ZNF644, ZNF667, ZNF687, ZNF711, ZNF830, ZRANB2, ZSCAN18, ZSCAN21, ZSCAN26, ZW10, ZYX, ZZZ3

Column: mmc5.xlsx-DDB2-Prey; mmc5.xlsx-DDB2-PreyGene
Caption: Supplemental Table S5
Genes (618): ABL1, ACACA, ACACB, ACIN1, ACOT1, ADAR, ADNP, AGTPBP1, AHCTF1, AHCYL1, AHNAK, AHNAK2, AHSA1, ALYREF, ANAPC1, ANAPC4, ANKRD17, ANLN, ANP32E, ANXA1, ANXA2, ANXA5, API5, ARF3, ARHGAP39, ARID1A, ARID1B, ARPIN, ATP6V1A, ATR, BAZ1B, BAZ2A, BAZ2B, BBX, BEND3, BLM, BMS1, BOD1L1, BPTF, BRD4, BRIP1, BSN, CACTIN, CACYBP, CAD, CALD1, CALM2, CAPZB, CATSPERD, CBX3, CCAR2, CCDC174, CCDC25, CCNK, CCNT1, CCT2, CCT5, CCT6A, CCT8, CD2AP, CDC5L, CDK11B, CDK2, CDK7, CENPC, CENPT, CFDP1, CFL1, CHAMP1, CHD1, CHD4, CHD7, CHD8, CHERP, CHORDC1, CIAPIN1, CIC, CLIC1, CMTR1, CNN2, CNN3, CNOT12, COIL, COL20A1, COMMD8, COPG2, COPS5, COPS7A, COPS7B, CORO1B, CPSF6, CREBBP, CRK, CRKL, CRNKL1, CROCC, CSTF2, CSTF2T, CTCF, CTNNA1, CTNNA2, CTNNBL1, CTTN, CUL4A, CWC15, CWC22, CWC27, CWF19L1, CYFIP1, DCD, DCUN1D5, DDB1, DDB2, DDX1, DDX10, DDX18, DDX21, DDX27, DDX3X, DDX42, DDX49, DDX5, DEK, DENND2A, DENND4C, DHX15, DHX16, DHX38, DHX8, DHX9, DIDO1, DMD, DNAH17, DNAH7, DNAJB1, DNAJC8, DNMT1, DNTTIP2, DPYSL2, DSG1, DSP, DVL2, EEF1A1, EEF1A2, EEF1D, EFHD2, EIF2S1, EIF3C, EIF4A1, EIF4H, EIF5, EIF5A, ELF2, ELOA, EMSY, ENO1, EP400, EPS8L2, ERH, ESF1, EXOC3, EXOSC10, EXOSC9, EZR, F8, FAM107B, FAM184A, FAM50A, FASN, FBN1, FEN1, FIP1L1, FKBP4, FLNA, FNBP4, FOXK1, FTSJ3, FUBP1, FUBP3, FUS, GABPA, GAPDH, GATAD2B, GGA1, GLMN, GLYR1, GNL2, GPATCH1, GPATCH11, GPKOW, GSDME, GTF2A1, GTF2E1, GTF2E2, GTF2F1, GTF2F2, GTF3C1, GTF3C4, GTF3C5, H1-0, H1-1, H2AZ2, H2BC13, H3-4, H4C1, HAT1, HCFC1, HDAC1, HDGF, HDGFL2, HERC1, HEXIM1, HIVEP1, HMGB1, HMGXB4, HNRNPA1, HNRNPA2B1, HNRNPA3, HNRNPC, HNRNPD, HNRNPDL, HNRNPF, HNRNPK, HNRNPL, HNRNPM, HNRNPR, HNRNPU, HP1BP3, HSP90AA1, HSP90AB1, HSP90B1, HSPA1A, HSPA5, HSPA8, HSPB1, HTATSF1, HUWE1, IFI16, IFIT5, IFT172, IGBP1, IK, IL18, ILF3, ILKAP, INTS12, INTS4, IPO7, IRF2BPL, IWS1, JMJD1C, JPT1, JUN, JUP, KDM3A, KDM3B, KHSRP, KIAA1143, KIF27, KIF4A, KLC1, KMT2A, KNL1, KNOP1, KPNA1, KPNA3, KTN1, LARP1, LAS1L, LBR, LCP1, LGALS1, LIG3, LIN54, LRTM3, LTF, LUC7L3, LZIC, MACROH2A1, MAGEA4, MAGED2, MAP3K14, MAP4, MASTL, MATR3, MCCC1, MCM3, MCM4, MCM6, MDC1, MECP2, MED1, MEF2D, METTL14, METTL3, MFAP1, MIDEAS, MIF, MKI67, MLH1, MPHOSPH10, MRE11, MRPL2, MRTFB, MSH6, MYBBP1A, MYH14, MYH9, NACA, NACC1, NANP, NASP, NAT10, NBN, NEDD8, NELFA, NELFCD, NELFE, NFAT5, NFIA, NIFK, NOB1, NOC3L, NOL10, NOL11, NOLC1, NONO, NOP2, NOP56, NOP58, NOSIP, NPM1, NR2C2, NSFL1C, NT5C2, NUCLEOLIN, NUDC, NUDCD3, NUDT21, NUMA1, NUP153, NUP214, NUP50, NUP98, ORC2, PABPN1, PAICS, PAPOLA, PARP1, PARP14, PC, PCBP1, PCBP2, PCCA, PCCB, PCNP, PDAP1, PDCD4, PDIA6, PDLIM4, PDS5A, PDS5B, PEA15, PES1, PFDN2, PGRMC2, PHAX, PHF3, PIH1D1, PKM, PLEC, PLIN3, PLRG1, PML, PMS1, PMS2, PNISR, PNN, POGZ, POLD3, POLDIP3, POU2F2, PPIA, PPIL4, PPM1G, PPME1, PPP1R10, PPP4R3A, PPP4R3B, PPWD1, PRDX1, PRDX6, PREX1, PRPF3, PRPF31, PRPF8, PRPSAP2, PSIP1, PSMD1, PSMD8, PSME3, PSME3IP1, PTBP1, PTPN2, PUF60, PUS7, RAD18, RAD21, RALY, RAN, RANBP2, RANBP3, RANGAP1, RBBP7, RBM10, RBM11, RBM12, RBM25, RBM26, RBM27, RBM33, RBM39, RBM6, RCC2, RECQL, RFC1, RFC4, RFX1, RIF1, RNMT, RPA1, RPAP3, RPL10, RPL15, RPL24, RPL6, RPRD2, RPS23, RRP12, RRS1, RSF1, RSL1D1, RTF1, RUVBL1, S100A10, S100A11, SAFB, SAP130, SAP30BP, SART1, SART3, SBNO1, SCAF1, SCAF4, SCML2, SERPINB12, SET, SETX, SF1, SF3A1, SF3B1, SF3B2, SFPQ, SH3PXD2B, SHROOM2, SIN3A, SIN3B, SIRT1, SLC10A3, SLC12A7, SLC25A5, SLC4A1AP, SLC4A7, SLTM, SLU7, SLX9, SMARCA5, SMARCE1, SMCHD1, SNRNP200, SNRPA1, SNRPD1, SNRPD2, SNRPD3, SNRPN, SNW1, SNX1, SON, SOX9, SP100, SP140L, SPAG7, SPTBN1, SRFBP1, SRRM2, SRSF11, SRSF6, SSB, SSRP1, STAG1, STAT1, STAT3, STIP1, STK38, STMN1, STRAP, SUB1, SUGP1, SUGP2, SUGT1, SUPT16H, TAF1, TAF6, TAF7, TAF9, TAGLN2, TARDBP, TASOR, TBC1D8, TCERG1, TCF20, TCF7L2, TCOF1, TCP1, TDP2, TEX10, TFIP11, TFRC, THOC2, THRAP3, TIPRL, TLE3, TLN1, TMEM33, TMPO, TMSB4X, TOP2A, TOP2B, TOX4, TP53BP1, TPR, TPX2, TRIM28, TRIM33, TRMT5, TTC4, TUBA1B, TUBA3E, TUBB, TWF2, TXN, TXNDC9, TXNL1, U2AF2, U2SURP, UBA3, UBAP2L, UBC, UBE2M, UBXN7, UIMC1, USP14, USP15, USP24, USP36, USP5, USP7, USP9X, UTP14A, VBP1, VCPIP1, VIM, VPS33A, WAPL, WBP11, WBP4, WDR36, WDR43, WDR55, WDR70, WIPI1, WIPI2, WWOX, XAB2, XPC, XRCC1, XRCC5, XRCC6, XRN1, XRN2, YAP1, YEATS2, YLPM1, YWHAB, YY1, ZAP70, ZBTB33, ZBTB35, ZBTB9, ZC3H11A, ZC3H14, ZC3H18, ZFR, ZGRF1, ZHX3, ZMYM4, ZNF148, ZNF185, ZNF207, ZNF280C, ZNF281, ZNF384, ZNF451, ZNF512, ZNF516, ZNF609, ZNF638, ZRANB2

Column: mmc5.xlsx-DET1-Prey
Caption: Supplemental Table S5
Genes (1068): AAK1, AARS1, AASDH, ABCA12, ABCF1, ABCF2, ABCF3, ABHD14B, ABI1, ACACA, ACACB, ACLY, ACOT1, ACTBL2, ACTL9, ACTN1, ADAR, ADD1, ADD3, AFG2A, AFG3L2, AGTPBP1, AHCYL1, AHNAK, AHNAK2, AHSA1, AIP, AKAP1, AKAP12, AKAP17A, AKAP4, ALDH3A2, ALDH7A1, ALMS1, AMPD2, ANAPC1, ANKHD1, ANKHD1-EIF4EBP3, ANKRD17, ANKRD28, ANXA1, ANXA2, ANXA5, AP3B1, AP3D1, APBB1, APC, ARAP1, ARCN1, ARF3, ARFGAP1, ARFGAP2, ARFGAP3, ARFGEF2, ARFGEF3, ARGLU1, ARHGAP1, ARHGAP21, ARHGAP28, ARHGAP29, ARHGAP32, ARHGAP35, ARHGEF10, ARHGEF18, ARHGEF28, ARHGEF40, ARID1B, ARL6IP4, ARPC4, ARPIN, ASAP1, ASCC3, ASNS, ASPSCR1, ATG16L1, ATG2B, ATG3, ATP5F1A, ATP5F1B, ATP6V1A, ATXN2, ATXN2L, ATXN3, BAG2, BAG3, BAZ1A, BAZ2A, BBX, BCAS3, BCL2L2, BEX3, BIRC6, BLVRA, BOLA2, BRAP, BRIP1, BUB1B, BZW1, CACNA1D, CACYBP, CAD, CALB2, CALD1, CALM3, CAMSAP1, CAP1, CAPN1, CAPZA1, CAPZA2, CAPZB, CARMIL1, CASP4, CAST, CAVIN1, CBL, CCDC102A, CCDC124, CCDC25, CCDC43, CCDC47, CCDC50, CCDC6, CCDC85C, CCDC88A, CCT2, CCT5, CCT6A, CCT8, CCZ1, CD2AP, CDC16, CDC23, CDC27, CDC37, CDH15, CDK2, CDK4, CDR2L, CDV3, CEBPZ, CELF1, CENPE, CENPT, CEP131, CEP170, CEP192, CEP43, CEP44, CEP85, CEP97, CFAP36, CFL1, CHMP2B, CHMP4B, CHMP5, CHORDC1, CIAPIN1, CIP2A, CKAP5, CLASP1, CLASP2, CLCN7, CLIC1, CLINT1, CLMN, CLTC, CMSS1, CMTR1, CNDP2, CNN2, CNN3, CNOT1, CNOT12, CNTLN, COMMD8, COPA, COPB1, COPB2, COPG2, COPRS, COPS3, COPS5, COPS7A, COPS7B, COPZ1, COPZ2, CORO1B, CORO1C, CORO7-PAM16, CPNE3, CPSF3, CPVL, CRACD, CREBBP, CRK, CRKL, CROCC, CRYBG3, CSDE1, CSE1L, CSNK1A1, CSRP1, CSTB, CSTF2, CSTF2T, CTNNA1, CTNND1, CTPS1, CTSB, CTSV, CTTN, CTTNBP2NL, CUL4A, CYB5B, CYLD, DBN1, DBNL, DCD, DCP1A, DCP1B, DCTN1, DCTN2, DCTN4, DCUN1D1, DDB1, DDHD1, DDX19A, DDX27, DDX3X, DDX5, DDX6, DEK, DENND4C, DET1, DHRS2, DHX15, DHX29, DHX8, DHX9, DIAPH2, DIP2A, DLG1, DLG5, DLGAP5, DNAAF2, DNAH11, DNAJA1, DNAJA2, DNAJB1, DNAJC13, DNAJC7, DNM1L, DNMBP, DOCK7, DOCK9, DOK1, DPYSL2, DPYSL3, DPYSL4, DSC1, DSG1, DSP, DST, DTX3L, DUSP22, DVL1, DVL2, DVL3, DYNC1H1, DYNC1I2, DYNC1LI1, DYNC1LI2, ECD, ECPAS, EDC4, EDF1, EEF1A1, EEF1A2, EEF1B2, EEF1D, EEF1G, EEF2, EFHD2, EGLN1, EHBP1, EHBP1L1, EIF2A, EIF2S1, EIF2S2, EIF3A, EIF3B, EIF3D, EIF3F, EIF3G, EIF3J, EIF4A1, EIF4B, EIF4ENIF1, EIF4G2, EIF4G3, EIF4H, EIF5, EIF5A, EIF5B, ELMO2, ELOC, ELP4, EML4, ENAH, ENO1, ENSA, EPB41, EPHA2, EPPK1, EPRS1, EPS15, EPS15L1, EPS8L2, ERBIN, ERC1, ERC2, ERCC6L, ESYT1, ETF1, EXOC3, EXOC4, EXOC5, EZR, FAM107B, FAM114A1, FAM114A2, FAM120A, FAM171B, FAM91A1, FASN, FBXO24, FBXO5, FEN1, FERMT2, FHL1, FHOD1, FKBP3, FKBP4, FLNA, FLNB, FLNC, FN3KRP, FRYL, FSCN1, FUBP1, FUBP3, FUS, FXR1, FXR2, G3BP1, G6PD, GAPDH, GAPVD1, GART, GCN1, GDI2, GEMIN5, GGA1, GGA3, GIGYF1, GIGYF2, GLMN, GLRX, GMPS, GNB2, GNL2, GOLGA3, GPHN, GPN1, GPRIN1, GSDME, GSPT1, GTF2A1, GTF3C5, H1-0, H1-1, H2AC11, H2BC18, H4C1, HACD3, HAUS6, HBS1L, HCFC1, HDAC5, HDLBP, HEATR5A, HELZ, HGS, HIVEP1, HK1, HLCS, HMCN1, HMMR, HNRNPA1, HNRNPA2B1, HNRNPC, HNRNPD, HNRNPF, HNRNPH3, HNRNPK, HNRNPL, HNRNPM, HNRNPU, HS1BP3, HSD17B10, HSP90AA1, HSP90AB1, HSP90B1, HSPA1A, HSPA4, HSPA5, HSPA8, HSPA9, HSPB1, HSPH1, HUWE1, IBTK, IDH1, IFIT5, IFT172, IFT74, IGBP1, IGF2BP2, IGF2R, IL18, ILK, IMPDH2, INPP5A, INPP5F, INTS4, IP6K1, IPO5, IPO7, IPO8, IPO9, IRAK1, ISG15, IST1, ITPRID2, ITSN1, ITSN2, JMJD1C, JPT1, JUP, KANK2, KARS1, KATNA1, KEAP1, KIAA1217, KIAA1671, KIF11, KIF13A, KIF13B, KIF1B, KIF3B, KIF5B, KIFBP, KIRREL1, KLC1, KLC2, KLHL38, KNL1, KNTC1, KPRP, KRI1, KRT18, KTN1, LARP1, LARP4, LARS1, LASP1, LBR, LCP1, LDHA, LDHB, LGALS1, LIMA1, LIMCH1, LIMD1, LINGO4, LMNA, LPP, LRBA, LRRC59, LRRC7, LRRFIP1, LRTM3, LSM14B, LUZP1, LYPLA2, LZIC, M1AP, MACF1, MAD2L2, MADD, MAEL, MAGEA4, MAGEB2, MAGEC1, MAGED1, MAGED2, MAGI1, MAP1B, MAP2, MAP3K14, MAP3K20, MAP4, MAP4K4, MAP7D3, MARF1, MAST4, MASTL, MATR3, MAVS, MB21D2, MCCC1, MCCC2, MCM6, MICAL3, MICALL1, MISP, MITF, MLH1, MOB3A, MRE11, MRTFB, MSN, MSRB3, MTHFD1, MTR, MTUS1, MVP, MYH14, MYH8, MYH9, MYL12A, MYL6, MYLK, MYO1B, MYO6, MYO9A, MYO9B, N4BP1, N4BP2, NAA30, NAA35, NACA, NANP, NAP1L1, NAP1L4, NASP, NBAS, NCAPG, NCAPH, NCK1, NCK2, NCKAP5L, NECAP1, NEDD4L, NEDD8, NEK9, NELFCD, NES, NEXN, NF1, NF2, NFAT5, NFATC1, NFKB2, NFKBIE, NHLRC2, NLRC4, NMT1, NOL11, NONO, NOXA1, NPEPPS, NPM1, NR2E3, NR3C1, NRBF2, NRBP1, NSF, NSFL1C, NUCLEOLIN, NUDC, NUDCD2, NUDCD3, NUDT2, NUDT5, NUMB, NUMBL, NUP133, NUP160, NUP214, NUP88, NUP98, OBSCN, OCIAD1, OGA, OLA1, OPTN, ORC2, OSBPL10, OSBPL11, OSBPL9, OXSR1, PABPC1, PAGE2, PAICS, PAIP1, PAK2, PALD1, PALLD, PALM2AKAP2, PAPOLB, PARD3, PARP4, PASK, PATJ, PATL1, PAWR, PBK, PC, PCBP1, PCBP2, PCCA, PCCB, PCM1, PCMT1, PCNP, PDAP1, PDCD6IP, PDIA3, PDIA6, PDLIM4, PDLIM5, PDLIM7, PEA15, PEAK1, PEPD, PES1, PEX5, PFAS, PFDN2, PFKFB2, PFKL, PFKM, PFN2, PGAM1, PGRMC2, PHACTR4, PHB2, PHF3, PHGDH, PHLDB1, PHLDB2, PICALM, PIH1D1, PIK3AP1, PIK3C2A, PINX1, PITHD1, PKDREJ, PKHD1L1, PKM, PKN2, PKP2, PLEC, PLEKHA5, PLEKHG3, PLEKHH3, PLIN3, PLRG1, PLS1, PLS3, PNN, POLR2A, PPEF2, PPFIBP1, PPIA, PPID, PPM1B, PPME1, PPP1CB, PPP1R12A, PPP1R13L, PPP1R18, PPP1R2, PPP1R9B, PPP2R2A, PPP2R3A, PPP3CA, PPP5C, PPP6R2, PPP6R3, PRDX1, PRDX2, PRDX3, PRDX5, PRDX6, PRKAB1, PRKAR2A, PRKDC, PRMT7, PRRC2A, PRRC2B, PRRC2C, PRUNE1, PSMC2, PSMD1, PSMD12, PSMD2, PSMD4, PSMD8, PSME1, PSME2, PSPC1, PTBP1, PTGES3, PTK2, PTK2B, PTPN11, PTPN12, PTPN23, PUF60, PUM1, PYCR1, R3HCC1L, RAB11FIP1, RAB11FIP5, RABGAP1, RACK1, RAI14, RALY, RAN, RANBP1, RANBP2, RANBP3, RANGAP1, RAPGEF6, RAPH1, RARS1, RASSF8, RBM12, RBM26, RBM39, RBMS2, RBMX, RCC2, RDX, RECQL4, RELA, REPS1, RGPD3, RIC8A, RIPK1, RLF, RNF213, RNF214, ROCK1, ROCK2, RPAP3, RPL11, RPL13, RPL14, RPL15, RPL17, RPL18, RPL18A, RPL22, RPL23, RPL24, RPL27, RPL27A, RPL3, RPL4, RPL5, RPL6, RPL7A, RPL8, RPLP2, RPRD2, RPS11, RPS14, RPS15A, RPS23, RPS24, RPS27, RPS3, RPS3A, RPS4X, RPS6, RPS6KA1, RPS8, RRBP1, RSBN1L, RSL1D1, RTCB, RTN4, RUNX2, RUVBL1, S100A10, S100A11, S100A16, S100Z, SAFB, SAP130, SAP30BP, SART1, SCAF4, SCN2A, SCYL2, SEC16A, SEC23IP, SEC24B, SEC24C, SEC31A, SEH1L, SERBP1, SERPINB12, SF1, SF3B1, SF3B2, SF3B3, SH3BP5L, SH3GL1, SH3KBP1, SH3PXD2B, SH3RF1, SHC1, SHROOM2, SHTN1, SIN3A, SIPA1L1, SKA3, SKIC2, SKP1, SLAIN2, SLC25A3, SLC25A5, SLC30A1, SLK, SMAP1, SMARCAD1, SMARCC1, SMCHD1, SMCR8, SMG7, SMG8, SMG9, SNAP23, SNAP29, SND1, SNRPD1, SNX1, SNX2, SNX4, SNX5, SNX6, SNX9, SON, SPAG1, SPAG5, SPART, SPTAN1, SPTBN1, SPTSSA, SRP54, SRP68, SRRM1, SRRM2, SRSF11, SRSF7, SSH1, SSH3, SSR4, SSRP1, ST13, STAM, STAM2, STAMBP, STAT1, STAT2, STAT3, STAU1, STAU2, STIP1, STK38, STMN1, STON2, STRAP, STRN, STRN3, STUB1, SUGP2, SUGT1, SUPT5H, SURF4, SVEP1, SVIL, SWAP70, SYNE2, SYNJ1, SYNJ2, SYNPO, SYNRG, SZT2, TAB2, TACC1, TACC3, TAF1, TAF7, TAGLN, TAGLN2, TANC1, TANGO6, TAOK3, TARDBP, TARS1, TASOR, TASOR2, TBC1D15, TBC1D2B, TBC1D5, TBC1D8, TBCB, TCHP, TCP1, TEAD1, TEX2, TEX30, TFCP2, TFE3, TIPRL, TJP1, TK1, TLN1, TLN2, TMEM263, TMOD3, TMSB4X, TNRC6A, TNRC6B, TNS3, TOGARAM2, TOM1, TOMM34, TOX4, TP53BP2, TPD52, TPM3, TPR, TRIM25, TRIM56, TRIO, TRIP6, TRMT6, TSC1, TTC1, TTC28, TTC4, TTC9C, TTF2, TTI1, TTN, TUBA1B, TUBA1C, TUBA3E, TUBB, TUBB2B, TUBB6, TUBGCP3, TUFM, TUT4, TWF1, TWF2, TXN, TXNDC12, TXNDC9, TXNL1, TYMS, U2SURP, UBA1, UBA6, UBAP2, UBAP2L, UBC, UBE2M, UBE2O, UBFD1, UBN2, UBP1, UFD1, UNC45A, UPF1, UQCRC1, URI1, USP10, USP14, USP15, USP19, USP5, USP54, USP8, USP9X, UTRN, VAPA, VAPB, VARS1, VASP, VCL, VCP, VCPIP1, VDAC1, VDAC2, VDAC3, VIM, VPS13C, VPS52, VPS72, WARS1, WASF2, WASHC2C, WBP11, WDHD1, WDR33, WDR44, WIPI1, WIPI2, WNK1, WNK2, WWOX, XIAP, XIRP1, XRN1, YAP1, YARS1, YKT6, YLPM1, YTHDC2, YTHDF1, YTHDF2, YWHAB, YWHAE, YWHAQ, ZBTB21, ZBTB33, ZC3H4, ZC3H7A, ZC3HAV1, ZCCHC17, ZEB1, ZFAND4, ZFHX2, ZFR, ZFYVE16, ZGRF1, ZMYM1, ZNF185, ZNF280C, ZNF622, ZYX
